Paper: PMC6907220
Gene lists read by software from the paper's tables and supplementary files (Rummagene). Names were converted to human gene symbols, whatever the organism studied; row order is not kept.

Column: 13148_2019_781_MOESM5_ESM.xlsx-Annotated_Subset-Gene_refGene
Caption: effect of epigenetic sensitizing compounds used in combination with doxorubicin and rituximab (Additional file **5**)  Additional file 5: Table S4. Exome sequencing selected variants
Genes (15): DPYD, XRCC3, BCL6, NQO1, TP53, MYD88, CREBBP, EZH2, FGFR4, ERCC4, RCOR1, CIC, STAG2, ARID1A, AKT1

Column: 13148_2019_781_MOESM5_ESM.xlsx-Filtered_Variants-Gene_refGene
Caption: effect of epigenetic sensitizing compounds used in combination with doxorubicin and rituximab (Additional file **5**)  Additional file 5: Table S4. Exome sequencing selected variants
Genes (266): E4F1, TUBGCP5, BCL6, PKD1, HIC1, EZH2, AKT1, ETV6, TEAD4, MYH1, ITSN1, CABIN1, IL4I1, ITPR3, PAPOLA, ARID1A, NOLC1, TRIM27, LIPE, BTG2, IPO7, CCDC14, EBF2, RPGRIP1, MYT1, NRDE2, SENP6, CPNE1, TTN, LGALS9, ATP1A3, BRCA1, GPAA1, CDC42BPG, SYMPK, MAST3, CDC27, USP40, ZNF682, ING5, SEC14L1, JAKMIP2, TAF9B, SPDL1, EPHA10, TCF20, OXCT1, PPFIBP2, CNTNAP4, MAP4K1, HPS4, TP53, PIK3R1, THAP5, MS4A7, PLK1, TMEM106B, PIM1, DOCK9, CARD11, XRCC3, UGCG, SCAF8, SNX3, SPG11, DOCK2, FBXL14, MYO19, UMODL1, ZNF836, STAG2, LPA, PPP4C, PUM1, ZSWIM6, PARP4, CIC, ATL2, PGAP6, RICTOR, RCOR1, ZC2HC1A, APOOL, MEGF8, LRP2, FAP, AXIN1, DNAJB9, NDE1, OS9, TNKS, PTPRJ, GRK6, ASPH, EP400, LIN54, MGA, ZNF559, CDK5, NRAS, CIITA, YIF1A, EXOSC5, ATIC, P2RY14, PKD2, TCF4, MSI1, DAGLB, ZNF713, C2CD5, MMP24, DOCK8, RNF17, ATP6V1A, SETD1A, MYD88, DENND6A, BCL2, LRIG2, PHLDB1, DHX57, ZNF135, PELP1, SOCS4, NQO1, GOLGA1, PRR12, MAP2K1, MN1, HR, ARHGEF39, WDR59, BRD8, PRKG2, MON2, APP, MUTYH, NCAPD2, HINT1, ARSD, SDHA, AP2A2, RNF125, CCDC112, POGZ, MAP4K3, HSPA5, ZNF717, DPP4, ERCC4, TMEM131, NEDD4, MMAB, ARAP2, HLA-DQA2, PGR, RTTN, PHIP, GRID2, DPYD, PBRM1, GPR146, DGKH, CELF1, ZNF598, FHIP1B, PLEC, KANSL1L, CARS1, NDOR1, APOC2, BRIP1, SREBF2, HVCN1, SP5, ENTREP3, CD9, ATG2A, ZNF292, DROSHA, UBTF, H2BC11, SRRM1, DACT3, POLE, FKBP15, IGF2R, ZNF473, YWHAQ, XRRA1, KAZALD1, SH3GL1, DDX27, CRB1, EHBP1, ST6GALNAC6, MAD2L2, MCCC1, KLHL14, SAT1, SEC23IP, CLXN, KBTBD2, ENTPD6, APOBEC3G, RHOT1, NMNAT1, FKBP5, KDM2B, RECQL4, ALK, CREBBP, SC5D, PPM1H, PRR14L, FGFR4, MTMR1, HSPA4L, DLAT, GALNT3, ZNF12, PARVB, KLHL1, KATNIP, IFT46, ANO1, SGSH, CNOT9, DDX3X, KNL1, HCFC2, PTPRC, FGA, CASP10, CMTM7, POU2F2, NOTCH2, COQ2, SMO, PIK3R2, XYLT1, TDRKH, PLXNB2, GTF2H3, TSNAX, F7, VPS13B, SDC1, DYNC2LI1, TSHR, CUL3, PLCD1, PRKCA, CTBP2, LRP5, FAM107B, EIF4G3, TNFRSF14, RFFL, BLTP3B, CDADC1, CD79B, BIRC6, IGSF3, PMS1

Column: 13148_2019_781_MOESM5_ESM.xlsx-Filtered_Variants-gene
Caption: effect of epigenetic sensitizing compounds used in combination with doxorubicin and rituximab (Additional file **5**)  Additional file 5: Table S4. Exome sequencing selected variants
Genes (6): TP53, AKT1, EZH2, ALK, BRCA1, BCL2

Column: 13148_2019_781_MOESM6_ESM.xlsx-DGIdb_tv3_0_2_2018-01-25-Gene
Caption: tazemetostat, to identify transcriptomic changes induced by epigenetic reprogramming (see Additional files 1 and **6**)  Additional file 6: Table S5. Drug targets
Genes (92): CYP1A1, BAP1, RET, FCGR1A, HDAC1, TOP2B, TGFB1, MYOD1, NFE2L2, EDN1, TAF1, TP53, MYD88, SMARCB1, CRHR2, ZEB1, HDAC7, APC, MCL1, FCGR2A, HDAC11, DOT1L, PIK3CG, HDAC9, XIAP, FCGR3B, ATRX, NPM1, C1S, KMT2A, LRP1B, BRD4, HDAC10, GNA11, CDKN1C, PIK3CB, RB1, RUNX1, C1QA, IL11, NR4A1, MS4A1, SP3, BRD2, C1QC, MAPK14, AKT1, BAX, FCGR2B, ALK, EZH2, FBXW7, MYB, TGM2, HDAC2, HDAC6, PTEN, GADD45A, CYP3A4, NTRK2, BRAF, C1QB, BRD3, CDKN1B, BRCA1, JAK2, MYC, C1R, SRC, HDAC3, TOP2A, NT5E, ABCB1, FCGR2C, H2AX, SCG5, RPSA, PIK3CA, SDHB, MAPK12, BIRC5, HDAC4, ERBB2, HDAC5, AFP, RPS19, CXCL8, UGT1A1, BDNF, FCGR3A, HDAC8, BCL2

Column: 13148_2019_781_MOESM7_ESM.xlsx-DNA_repair-Genes
Caption: Additional file 7: Table S6. Gene sets preloaded in the results browser
Genes (176): BRCA2, NBN, SETMAR, RAD50, FANCF, GTF2H1, CLK2, BRCA1, CHAF1A, TP53BP1, UVSSA, H2AX, ENDOV, ATRIP, FAN1, REV1, PRKDC, MPG, CETN2, TDG, XPA, BLM, RIF1, GEN1, TDP2, FANCA, APEX1, ATM, POLE, RAD54B, EME1, APEX2, ALKBH2, APTX, RAD51D, RAD52, POLM, POLN, EXO1, RNF168, RECQL5, RNF4, UBE2N, DMC1, RAD51B, NEIL3, NABP2, CDK7, POLL, PNKP, MSH3, FEN1, XAB2, ERCC1, ATR, GTF2H3, XPC, CCNH, RECQL4, FANCC, MRE11, POLK, FANCE, ERCC3, CHEK1, PRPF19, PCNA, FANCM, NUDT1, PARP2, SPRTN, MUS81, XRCC5, DCLRE1A, RAD1, RPA1, BRIP1, PALB2, DDB2, RAD23A, POLD1, TDP1, UNG, RAD9A, SPO11, GTF2H2, RNF8, GTF2H5, MMS19, GTF2H4, MGMT, DCLRE1B, XRCC2, FAAP24, DUT, SHPRH, MBD4, MSH2, MLH1, MDC1, XRCC4, ALKBH3, DCLRE1C, HELQ, UBE2V2, REV3L, TP53, RPA4, NHEJ1, MSH5, EME2, POLQ, SLX1A, MAD2L2, MNAT1, HLTF, FANCB, LIG3, PER1, NEIL1, UBE2B, MLH3, SLX1B, POLH, MSH4, RPA3, POLI, XRCC6, PMS2, FAAP20, MUTYH, TREX1, PARP3, CHEK2, XRCC1, RAD54L, RAD17, ERCC8, RECQL, MSH6, ERCC6, RPA2, RDM1, LIG4, SLX4, SEM1, ERCC5, FANCG, SMUG1, RBBP8, UBE2A, TREX2, POLG, NEIL2, FANCI, NTHL1, OGG1, HUS1, ERCC4, RAD18, POLB, MPLKIP, RAD51C, DDB1, FANCL, LIG1, XRCC3, RAD23B, RRM2B, PARP1, FANCD2, RAD51, ERCC2, WRN, APLF, TOPBP1

Column: 13148_2019_781_MOESM7_ESM.xlsx-Homologous_Recombination-Genes
Caption: Additional file 7: Table S6. Gene sets preloaded in the results browser
Genes (38): FANCE, RAD54L, RAD50, XRCC3, SLX1A, FANCB, SLX1B, PALB2, DMC1, GEN1, FANCD2, MRE11, BRCA1, BRIP1, MUS81, BRCA2, FANCA, NBN, RAD51C, FANCM, FANCG, SEM1, FANCF, EME2, FAAP20, FANCL, XRCC2, RAD51B, RAD52, FANCC, RAD51D, SLX4, RAD54B, FANCI, EME1, RAD51, FAAP24, RBBP8

Column: 13148_2019_781_MOESM7_ESM.xlsx-Non-Homologous_End_Joining-Genes
Caption: Additional file 7: Table S6. Gene sets preloaded in the results browser
Genes (11): DCLRE1C, PRKDC, NHEJ1, PARP3, XRCC4, PARP1, LIG4, XRCC5, XRCC6, PARP2, TP53BP1

Column: 13148_2019_781_MOESM7_ESM.xlsx-Doxorubicin_Related_Genes-Genes
Caption: Additional file 7: Table S6. Gene sets preloaded in the results browser
Genes (176): CYP3A5, BMP7, ERCC5, EPHA5, RAC2, PTPA, CYP1A1, CYCS, PLK1, CYP2C19, ABCC3, BAK1, SLC6A4, SULT1A1, ATP5PD, DHFR, GATA3, CYP2B6, SLC28A1, CYP19A1, AKT1, TGM2, SHMT1, SULT1A3, HIF1A, CYBB, GPX3, GSTP1, MTHFR, GSTT1, PTGS2, ATP5F1C, GABPA, ACO1, TOP1, FCGR3A, ABCC9, FZD3, SMPD1, G6PD, HTR1D, DRD3, AKR1C3, CYP4F2, CDA, PDE4B, CD27, CXCL13, STAT3, MTR, ERBB2, SLC28A3, CYP1B1, SOD1, ABCC10, RARG, CYP2J2, KMT2A, MSH2, ABCC6, ABCA1, ABCB11, NDUFS7, DOK5, TP53, TOP2A, FGD4, TOP2B, IL10, GALNT14, SLC22A16, SCN5A, ALDH1A1, ABCB8, ERCC1, GSTM3, ATP5PB, UGT1A5, CYP2A6, ABCB4, IL17F, NCF4, ABCB1, NQO2, CYP2D6, GATA4, SLC10A2, DAPK1, SETD4, MCPH1, ABCC5, PPARA, RYR2, KLC3, ALB, SPG7, FASLG, ERCC2, UGT1A1, SLC19A3, SLC22A7, SULT2B1, BCL2, NQO1, TSPO, GSTA1, MGMT, ERCC4, ABCC4, HRH1, SOD2, NOS2, NOLC1, HDAC1, NOS1, TCL1A, DPYD, GSTM1, POR, TNFRSF8, ATP5F1B, UGT2B17, LRMDA, CYBA, CBR3, CYP3A4, FMO2, FCGR2A, NR1I2, GPX1, CASP3, SLC22A17, NDUFS3, SERPINA6, ESR1, SLC22A2, ATP5F1E, ADH7, TYMS, ZNF423, SLC19A1, FMO3, FGFR4, DNMT1, ATP5ME, NOS3, ABCG2, SLC15A1, ATP5F1A, COL1A2, CYP2C9, IGF1, SLCO6A1, ATP5F1D, OXTR, MMP1, SLCO1B1, IL6, UGT1A6, KLK15, MLH1, CYP2C8, PSMC1, SLCO4C1, RALBP1, ABCC2, GSTA2, NFKB1, NDUFS2, HNMT, ABCC1, WDR7, CBR1, AKR1A1, XDH, CAT

Column: 13148_2019_781_MOESM7_ESM.xlsx-Rituximab_Related_Genes-Genes
Caption: Additional file 7: Table S6. Gene sets preloaded in the results browser
Genes (96): PTEN, CXCL12, IL10, C1QB, IL1A, PTPRC, C1QA, MTR, CRP, EGFR, GSTT1, ADORA2A, TEC, IL1RN, UGT2B17, MAP2K6, GGH, IL10RA, PIK3CA, DPYD, C1R, CD52, PTPN22, FCGR3B, HLA-G, STAT4, AMPD1, IL2, CD27, TYMS, IL17A, SAA1, GSTM1, NAT2, MTHFR, ALPL, UGT1A1, CYP2A6, ITPA, NCF4, LTA, KRAS, CD226, SULT1A3, TNFRSF1A, IL7, CNTN5, SLC19A1, ATIC, C1S, TNFRSF8, NUBPL, MOB3B, TNFAIP3, FCGR3A, TLR4, IL6, EYA4, CXCL13, MS4A1, IL10RB, AFF3, MTHFD1, SHMT1, PON1, CYBA, NR2F2, C9orf72, BRCA1, TGFB1, TERT, TRAF1, C1QC, FCGR1A, S1PR3, BRCA2, SLC28A1, PDZD2, FCGR2C, ABCC2, TNFRSF1B, SULT1A1, FCGR2A, GSTA1, TNF, CREBBP, MTRR, TNFRSF10A, IL1B, FCGR2B, ABCB1, TNFSF10, BRAF, CYP2D6, KRT20, GBP6

Column: 13148_2019_781_MOESM7_ESM.xlsx-ABC-GCB_Subtyping-Genes
Caption: Additional file 7: Table S6. Gene sets preloaded in the results browser
Genes (35): TNFSF4, SERPINA11, IL4I1, IL6, ITPKB, CD44, IRF4, PDCD1LG2, MYBL1, DENND3, DDB1, CCDC50, IRAG2, PIM1, SLAMF1, ETV6, FUT8, KCNN3, SH3BP5, IL16, FOXP1, MME, CCL17, ENTPD1, LMO2, MAL, CCND2, NEK6, BLNK, LIMD1, BMF, BCL6, PTPN1, CR2, PIM2

Column: 13148_2019_781_MOESM7_ESM.xlsx-Immune_cells_lineage-Genes
Caption: Additional file 7: Table S6. Gene sets preloaded in the results browser
Genes (25): ENTPD1, MS4A1, CD3D, CD34, SDC1, CD79A, ANPEP, IL2RA, ICAM1, BCL6, CD80, CD37, FCER2, IRF4, CD40, ITGAL, CR2, MME, CD58, CD44, CD38, CD19, ELANE, CD22, ITGB1

Column: 13148_2019_781_MOESM7_ESM.xlsx-Core_ADME_Genes-Genes
Caption: Additional file 7: Table S6. Gene sets preloaded in the results browser
Genes (32): CYP2C8, ABCG2, TPMT, GSTM1, CYP1A2, CYP3A4, ABCB1, GSTT1, GSTP1, CYP2D6, UGT1A1, UGT2B7, SLC22A2, NAT2, SLC22A1, NAT1, SLC15A2, SLCO1B1, SULT1A1, CYP3A5, DPYD, CYP2E1, UGT2B15, CYP2C19, CYP2A6, CYP2C9, CYP1A1, SLCO1B3, UGT2B17, CYP2B6, ABCC2, SLC22A6

Column: 13148_2019_781_MOESM7_ESM.xlsx-ADME_Genes-Genes
Caption: Additional file 7: Table S6. Gene sets preloaded in the results browser
Genes (258): HSD17B14, GSS, CYP2A7, UGT1A5, CHST10, SULT2B1, FMO4, CYP24A1, CYP27B1, CHST8, ALDH1A1, HSD17B11, SLC19A1, SULT2A1, CHST3, ALDH4A1, POR, ALDH3A1, UGT1A7, SLCO3A1, GSTZ1, PPARG, TAP1, SULT4A1, UGT1A6, CYB5R3, ARSA, CHST9, FMO5, CHST4, CBR3, ABCC10, SLC29A1, ABCB7, CHST5, UGT1A3, GSTM3, UGT2B4, CYP4B1, RXRA, SLCO4A1, UGT2A1, SERPINA7, ADH1B, ABCC11, GPX7, CYP2F1, CHST2, CYP51A1, SULT1A3, DHRS4, GSR, DHRS7B, ABCC3, CYP4F12, UGT1A4, GSTM4, MAT1A, GSTT2, SLC22A8, CAT, ALDH3B2, SLC7A8, DHRS2, TAP2, PON3, AOX1, ALDH1A2, CHST12, SLC22A5, DHRS1, PDE3B, SLC2A4, GPX5, UGT2B11, DHRSX, SLC7A7, GSTA4, NOS3, XDH, SLC29A2, SULF1, DHRS3, EPHX1, PPARA, ALDH6A1, UGT1A10, CHST7, ABCC5, ALDH1B1, SLC22A14, GSTK1, HNMT, SLCO1A2, PLGLB1, CYP1B1, CHST6, GSTA1, SLC6A6, CYP2R1, CYP8B1, ATP7B, CFTR, ALDH8A1, DHRS7, ALDH2, GSTA3, CYP7A1, CYP11B2, SLC22A13, ALDH9A1, CHST1, SULT1C2, CYP3A43, UGT2B28, CYP19A1, ARNT, SLC22A16, ALDH3B1, CYP46A1, CYP11A1, CES2, SLC27A1, KCNJ11, PPARD, SLC28A2, ABCB11, CBR1, SLCO4C1, GSTO2, DHRS4L2, NOS1, METAP1, SULT1B1, SLC15A1, MGST3, MGST1, SLC22A15, ADH5, SLC28A1, SOD2, IAPP, ABCA4, SLC2A5, CYP11B1, CYP26A1, SLC22A4, UGT2B10, GSTM5, PDE3A, CYP2A13, ABCB5, ALDH1A3, DDO, ABCC12, SOD3, FMO1, SLC22A7, UGT8, ATP7A, SLC13A3, NR1I3, ALDH3A2, MPO, ADHFE1, FMO3, GSTO1, CES1, CYP7B1, CYP4Z1, SLC22A10, MGST2, DHRS13, SLC10A2, GSTA5, SLC22A17, CYP27A1, SOD1, SLCO2B1, CYP20A1, ABCB8, DPEP1, PON1, DHRS9, PON2, UGT1A8, CYP4F2, GSTA2, CYP2S1, GPX3, UGT1A9, AHR, SLC13A2, HNF4A, CYP4F3, DHRS12, ABCC8, SLC67A1, ABCC1, SLCO5A1, ABCC9, ADH6, ALDH7A1, CHST11, ABCC6, ADH1A, ABCB4, SULT1A2, CHST13, NR1I2, DHRS7C, GPX1, CYP4F8, HSD11B1, ABCB6, ABCA1, SULT1E1, HAGH, CYP2J2, SLC10A1, CYP2C18, SLCO1C1, GPX6, SLC28A3, ABCG1, GPX4, CYP3A7, CYP4F11, SLC22A11, CYP39A1, ADH1C, PNMT, ADH7, SLC7A5, CYP4A11, ADH4, SLC22A12, SLC5A6, SLC13A1, GSTM2, CYP17A1, ABCC4, SLC22A9, CYP26C1, ALDH5A1, SLC22A3, CYP2D7, NNMT, NOS2, FMO2, EPHX2, SLC16A1, GSTCD, GPX2, CYP21A2, SLCO6A1, SLCO2A1, CDA

Column: 13148_2019_781_MOESM7_ESM.xlsx-Epigenetically_Regulated_ADME_G-Genes
Caption: Additional file 7: Table S6. Gene sets preloaded in the results browser
Genes (60): CYP3A7, CYP17A1, GPX1, GSTM2, GSTP1, UGT1A1, GSTM1, FMO3, GSTM5, CYP27B1, CYP1B1, CYP24A1, SLC2A5, ABCC6, CYP26C1, NNMT, DPYD, CYP7B1, CYP39A1, UGT1A6, DHRS4L2, CYP3A5, SULT1A1, CYP3A4, SLC22A8, UGT2B28, UGT2B7, ABCA1, MPO, GSTA2, PPARG, CYP1A1, NR1I2, ADH1B, ABCG2, SULT2B1, GPX3, GSTA1, GPX7, NAT1, ABCB1, CYP1A2, CYP2E1, ALDH1A2, ALDH1A3, SOD3, UGT2B15, SULF1, CYP2A13, CAT, SOD2, ADH1C, CYP26A1, SLCO1B3, UGT2B11, GSTT2, CYP19A1, SLC19A1, SLC22A2, CFTR

Column: 13148_2019_781_MOESM7_ESM.xlsx-G1_Arrest_During_Cell_Cycle-Genes
Caption: Additional file 7: Table S6. Gene sets preloaded in the results browser
Genes (25): E2F2, CCNA1, E2F1, CDK2, E2F4, WEE1, CDKN1B, CCNE1, CDKN2C, CDKN2A, CHEK2, CCND1, E2F7, CDKN2B, RB1, CDK6, E2F8, E2F6, E2F5, ATM, CDKN1A, CDKN2D, TP53, CDK4, CDC25A

Column: 13148_2019_781_MOESM7_ESM.xlsx-Cell_Cycle-Genes
Caption: Additional file 7: Table S6. Gene sets preloaded in the results browser
Genes (124): CDK2, CCNA2, RBX1, RBL2, E2F3, CDC25C, YWHAQ, CUL1, CCND1, SMAD3, YWHAB, ANAPC5, YWHAG, E2F5, ATR, MAD2L1, RBL1, SMC3, YWHAE, EP300, TGFB2, BUB1B, YWHAH, RB1, CCND2, TP53, CCNA1, CCNB3, CDC25B, ORC3, SMAD2, GADD45B, ANAPC2, CCNB1, CDC27, MCM2, CDC45, ZBTB17, ORC2, MDM2, DBF4, ATM, BUB3, MCM6, TGFB3, ANAPC10, CDKN2C, SMAD4, TFDP2, ANAPC1, CDC20, CDK4, ABL1, ANAPC13, E2F1, CCNE2, CDK6, PRKDC, CDC6, CCNE1, E2F2, MAD1L1, MCM5, BUB1, PLK1, CDK7, SKP2, STAG1, HDAC1, FZR1, CDKN1C, ORC1, CDC25A, MYC, MCM3, GADD45A, CDC7, GSK3B, ANAPC4, CDC26, CCNB2, CDC16, CDKN2A, PKMYT1, CDC23, CCNH, RAD21, ANAPC7, YWHAZ, CREBBP, CDKN2D, SFN, STAG2, TGFB1, CHEK2, SMC1B, WEE1, HDAC2, CDC14A, ORC5, CHEK1, CDKN1B, SMC1A, PTTG1, MCM7, CDK1, PCNA, TTK, CDC14B, SKP1, CDKN1A, ORC6, PTTG2, CDKN2B, MCM4, MAD2L2, E2F4, ESPL1, CCND3, GADD45G, ORC4, WEE2, ANAPC11, TFDP1

Column: 13148_2019_781_MOESM7_ESM.xlsx-Apoptosis-Genes
Caption: Additional file 7: Table S6. Gene sets preloaded in the results browser
Genes (136): DAB2IP, NFKB1, PARP1, JUN, IKBKG, CASP8, FOS, TUBA8, DDIT3, PRF1, IL3, CHUK, EIF2S1, HRAS, FASLG, FADD, PIK3CA, NRAS, AKT2, IL3RA, PARP2, LMNB1, TUBA3E, PIK3CD, RELA, AKT1, AIFM1, TUBA1B, BBC3, PIK3CB, AKT3, GADD45G, BIRC2, HRK, ACTB, TP53, EIF2AK3, ERN1, ITPR2, DFFB, CASP12, DIABLO, LMNB2, TUBA3D, PIK3R2, CASP2, BCL2L11, TUBA3C, ATF4, TRAF2, TUBA1A, LMNA, ENDOG, CASP7, CASP6, TNFRSF10B, HTRA2, BAK1, TNFSF10, TUBA4A, BAX, FAS, MAPK8, CTSK, CSF2RB, NGF, NTRK1, CASP9, CAPN2, PARP4, BIRC5, MAPK3, PTPN13, BID, GADD45B, TUBA1C, CTSL, TNFRSF10A, MAP3K14, CTSF, TP53AIP1, MCL1, CTSB, GZMB, DFFA, MAPK9, IKBKB, CTSW, SEPTIN4, ITPR3, PIK3R1, TNFRSF1A, ITPR1, CASP10, CASP3, PDPK1, PARP3, XIAP, SPTA1, TUBAL3, TRAF1, CAPN1, CTSH, CTSS, SPTAN1, NFKBIA, GADD45A, CTSD, MAP2K1, BCL2A1, BIRC3, CTSZ, ACTG1, MAP2K2, BCL2, MAPK10, CTSC, PIK3R3, CFLAR, RIPK1, CTSV, MAP3K5, RAF1, TRADD, DAXX, BCL2L1, MAPK1, BAD, CYCS, CTSO, KRAS, PIDD1, ATM, APAF1, PMAIP1, TNF

Column: 13148_2019_781_MOESM7_ESM.xlsx-TNF_and_TNF-receptor_superfamil-Genes
Caption: Additional file 7: Table S6. Gene sets preloaded in the results browser
Genes (45): TNFRSF11A, TNFSF13, LTA, TNFRSF13B, TNFSF18, TNFRSF10D, TNFRSF25, TNFRSF8, TNFRSF17, FAS, TNFRSF14, TNFSF12, TNFRSF21, TNFSF9, TNFRSF12A, TNF, CD70, TNFRSF19, TNFRSF13C, TNFSF4, TNFSF13B, TNFRSF9, TNFSF10, TNFRSF10C, TNFRSF1A, FASLG, TNFRSF4, TNFRSF1B, LTB, NGFR, EDA, TNFRSF11B, TNFRSF6B, TNFSF14, TNFSF8, TNFSF11, LTBR, TNFRSF10A, CD40, TNFRSF10B, TNFSF15, TNFRSF18, CD27, EDA2R, CD40LG

Column: 13148_2019_781_MOESM7_ESM.xlsx-CD20_Regulators-Genes
Caption: Additional file 7: Table S6. Gene sets preloaded in the results browser
Genes (21): CDKN1B, MME, CREM, IRF4, ANXA4, PAX5, CFL1, RPS13, CD74, HDAC6, SNX4, CD40, CHD4, STAT5A, MBD2, RTF1, MS4A1, B4GALT4, SLC22A2, SPI1, IRF8

Column: 13148_2019_781_MOESM7_ESM.xlsx-Epigenetic_Enzymes-Genes
Caption: Additional file 7: Table S6. Gene sets preloaded in the results browser
Genes (99): ELP3, SUV39H1, KMT2C, KMT5B, CLOCK, SETD1A, KAT6B, EHMT1, DNMT1, NSD1, KMT5A, EZH1, SMYD2, KAT2B, HDAC10, BRDT, DNMT3L, NCOA1, KAT6A, SETBP1, KAT8, SUV39H2, KDM4D, BRD4, PRDM2, KDM2B, HDAC9, SIRT6, KDM4A, GRIP1, DOT1L, SETD7, KDM5A, SET, SMYD1, SETD1B, KDM1B, KDM1A, RAC3, SIRT4, EZH2, HDAC11, SETDB1, KDM5C, SMYD3, KDM6A, NCOA3, BRD3, SETMAR, DNMT3B, KAT7, DNMT3A, KMT2E, SMYD4, KDM4C, ASH1L, KDM2A, SETD3, SETD4, SETDB2, EHMT2, HDAC6, GTF3C1, SETD6, HDAC7, SIRT3, HDAC8, JMJD1C, NCOA2, KAT5, HDAC3, KDM5B, KDM4B, EP300, TAF1, KDM3B, KDM6B, SIRT7, KDM5D, BRD2, KMT2A, KMT5C, SMYD5, SETD5, KDM3A, HDAC4, HAT1, SIRT2, UTY, SIRT5, HDAC1, HDAC2, CREBBP, SETD2, SIRT1, HDAC5, ATF2, KAT2A, SETD9

Column: 13148_2019_781_MOESM7_ESM.xlsx-HATs-Genes
Caption: Additional file 7: Table S6. Gene sets preloaded in the results browser
Genes (20): RAC3, KAT6B, GTF3C1, KAT2A, KAT2B, HAT1, CLOCK, GRIP1, NCOA3, KAT7, CREBBP, EP300, NCOA2, KAT6A, ATF2, KAT5, TAF1, NCOA1, ELP3, KAT8

Column: 13148_2019_781_MOESM7_ESM.xlsx-HDACs-Genes
Caption: Additional file 7: Table S6. Gene sets preloaded in the results browser
Genes (18): HDAC4, SIRT2, HDAC1, HDAC9, SIRT5, SIRT1, SIRT7, HDAC10, HDAC6, SIRT6, SIRT4, HDAC8, HDAC11, HDAC3, HDAC5, HDAC2, SIRT3, HDAC7

Column: 13148_2019_781_MOESM7_ESM.xlsx-HMTs-Genes
Caption: Additional file 7: Table S6. Gene sets preloaded in the results browser
Genes (35): SETDB1, SMYD1, EZH1, NSD1, SETDB2, KMT5A, EHMT2, KMT5C, SETD9, SMYD2, EHMT1, SETD6, SETD4, SETD1A, SETMAR, SETBP1, KMT5B, SETD2, SET, SMYD4, SETD3, ASH1L, SUV39H1, SMYD3, SETD5, SETD7, KMT2E, SETD1B, SUV39H2, KMT2C, DOT1L, EZH2, SMYD5, PRDM2, KMT2A

Column: 13148_2019_781_MOESM7_ESM.xlsx-HDMTs-Genes
Caption: Additional file 7: Table S6. Gene sets preloaded in the results browser
Genes (18): KDM2A, KDM1B, KDM1A, KDM4D, KDM6B, KDM3A, KDM6A, KDM5A, KDM2B, KDM4A, JMJD1C, KDM5C, UTY, KDM3B, KDM4C, KDM5B, KDM5D, KDM4B
